Paper: PMC6211904
Gene lists read by software from the paper's tables and supplementary files (Rummagene). Names were converted to human gene symbols, whatever the organism studied; row order is not kept.

Column: medi-97-e12788-s001.docx-1-Gene1
Caption: Supplemental Digital Content
Genes (9): PEX6, GZMA, S100A2, FSTL3, ITGA5, ZNF468, RPS6KA5, KRT17, MBTD1

Column: medi-97-e12788-s001.docx-1-Gene2
Caption: Supplemental Digital Content
Genes (8): ZNF184, RPS6KC1, WWC3, MINPP1, KLK10, MACIR, GLMN, BRIP1
